Gene lists read by software from the paper's tables and supplementary files (Rummagene). Names were converted to human gene symbols, whatever the organism studied; row order is not kept.

Genes (11): CASK, CLDND1, CTTNBP2, EGLN3, GPR15, LRRN3, NR1H4, PID1, PKNOX2, SASH1, SEMA6B
Column: 41597_2024_3389_MOESM3_ESM.xlsx-Sheet1-geneSymbol; 41597_2024_3389_MOESM3_ESM.xlsx-Sheet1-geneSymbol_1; 41597_2024_3389_MOESM3_ESM.xlsx-Sheet1-GeneName

Paper: PMC11156965
